Paper: PMC9400724
Gene lists read by software from the paper's tables and supplementary files (Rummagene). Names were converted to human gene symbols, whatever the organism studied; row order is not kept.

Column: etat-02-100246.nxml--Unnamed_0
Caption: for Ca2+ currents that have also been reported to be involved in cancer metastasis (**Table 1**)  Representative studies about Ca2+ channels/pumps/uniporters in cancer metastasisVGCCCav1.3Cav2.2Cav3.1/3.2CRACOrai1Orai2Orai3STIM1STIM2MS4A12TRP channelTRPC3TRPC4TRPC5TRPC6TRPM2TRPM3TRMP4TRPM5TRPM7TRPM8TRPML1TRPP2TRPV1TRPV2TRPV4↓TRPV5TRPV6ATP dependent pumpsSERCASERCA2SERCA3P2X7P2YP2Y2P2Y6P2Y12MCU complexMCUMCUbMICU1MICU2MCUR1TPCsIP3RRyR
Genes (32): TRPC3, TRPV5, TRPM7, CACNA1D, STIM1, MCU, TRPC4, MICU2, ATP2A2, MS4A12, PKD2, CACNA1B, P2RY6, P2RX7, TRPV6, TRPV2, P2RY2, TRPV1, TRPC5, TRPM5, TRPM2, TRPV4, ATP2A3, MCOLN1, P2RY12, TRPM8, MCUR1, STIM2, TRPC6, TRPM3, MICU1, RYR2
